Gene lists read by software from the paper's tables and supplementary files (Rummagene). Names were converted to human gene symbols, whatever the organism studied; row order is not kept.

Genes (11): CD14, CD163, CD4, CD8A, ENTPD1, GFAP, PECAM1, PTPRC, SLC29A1, SOX2, TMEM119
Column: 41467_2025_58452_MOESM1_ESM.pdf-4-Antibody; 41467_2025_58452_MOESM1_ESM.pdf-5-Antibody

Paper: PMC12037860
